Paper: PMC12510987
Gene lists read by software from the paper's tables and supplementary files (Rummagene). Names were converted to human gene symbols, whatever the organism studied; row order is not kept.

Column: fcell-13-1624043.nxml-TABLE_1-Gene
Genes (12): CWC27 EFTUD2 EIF4A3 HNRNPK PUF60 RBM10 RBM8A SF3B2 SF3B4 SNRPA SNRPB TXNL4A

Column: fcell-13-1624043.nxml-TABLE_2-Gene_affected
Genes (7): EFTUD2 EIF4A3 RBM10 SF3B2 SF3B4 SNRPB TXNL4A
